Paper: PMC3557148
Gene lists read by software from the paper's tables and supplementary files (Rummagene). Names were converted to human gene symbols, whatever the organism studied; row order is not kept.

Column: 1471-2164-14-14.nxml--A
Caption: for each method (Table 2) from which it was clear that the 615 and 42**3**  Top 10 IPA-derived upstream regulators, by absolute activation z-scoreUpstream RegulatorTP53CDKN1ATRAF2CCNKTNFIL1BTP63TREM1FOXM1MekBTGM2KDM5BNFkB (complex)CmiR-483-3pEGFR
Genes (12): CCNK, FOXM1, TGM2, TNF, TP53, KDM5B, EGFR, TRAF2, IL1B, CDKN1A, TREM1, TP63
